Paper: PMC5424422
Gene lists read by software from the paper's tables and supplementary files (Rummagene). Names were converted to human gene symbols, whatever the organism studied; row order is not kept.

Column: 12864_2017_3761_MOESM2_ESM.xls-blue-Symbol
Caption: and kMEs and the module membership of each gene is shown in Additional file **2**  WGCNA and survival analysis for the 3600 genes contained in the 11 co-expression modules. The kME and k.in with the parent module and the survival calculation for RFS and molecular subtypes (type 3 and type 4) are presented. (XLS 3080 kb)
Genes (334): LYSMD2 VSIR CD69 SNX10 GNLY CD74 HLA-DPA1 LILRB5 HLA-DQB1 SLC38A6 ARHGAP30 GALNT6 DAPK1 GBP5 CTSC COTL1 IL18RAP NEBL RGS19 SUCNR1 CTSS HLA-DRA LST1 CXCR4 SELL MAFB CYP39A1 ADA ITK CCL13 GLUL CCL5 LGMN LILRB2 STAT4 LY6E MSR1 SLC16A6 PTPRC TYROBP CSTA CORO1A RAB38 ETS1 LRRK2 MT2A CXCL16 ARHGAP15 FOXA2 NFKBIE PPP3CC CD72 LCK BTN3A2 ARSL CTSB LAMP3 MPEG1 ARHGAP9 CD3D SIGLEC10 ZBED2 CX3CL1 CSF2RA CASP4 HCST ISG20 IL18R1 TARP SECTM1 IL4I1 THEMIS2 RNASE6 HLA-DMA ST8SIA4 CCL19 GIMAP2 C16orf54 ACP5 HLA-DMB SELPLG C3AR1 DOK2 EPB41L3 USP54 MS4A7 MYO1F PPM1K CD300LF LAPTM5 TMEM140 SLAMF8 TIAM1 RILPL2 SASH3 FBXO6 IRF9 CD7 TLR8 HAVCR2 GUCY2C GLIPR2 GIMAP7 GZMH SPI1 GPR18 RHOH EVI2B SMAP2 WIPF1 MUC3B TIGIT REPS2 ADORA3 SIGLEC1 TYMP TCIRG1 C1orf162 VSIG4 FCGR2A GBP2 SH2B3 CD2 KMO MICB TBC1D10C MMP9 SAMSN1 GPR65 IL6R GPNMB IL7R SERPINB9 CLEC2B TRIM22 TRANK1 P2RY13 APOC1 CSF1R PLD3 LRRC25 PLA2G7 LY86 PILRA HLA-DQA1 CCR2 CCR7 SAMHD1 CLIC2 CST7 RASSF2 HLA-DPB1 HLA-DRB1 HCLS1 CD14 CD180 ITM2A HCK BLVRA ITGAL LAIR1 PLEKHO2 CLEC4A NCF4 FCN1 TREM2 TM6SF1 UPP1 CD86 TOX2 VAMP5 OSCAR GGTA1 C1QB MNDA GPR171 IFI30 FYB1 CYBB SLC15A3 GMFG PVRIG CCL8 CD163 CD53 PARVG RAB8B PPM1M ALOX5 PLXNC1 RGS1 MCOLN1 ICAM1 CCL22 JAK2 CACNA1D PRF1 LILRB1 SLC7A7 CPVL GZMK GJB1 GIMAP6 VMO1 PTPRCAP FDCSP C1orf54 TNFRSF1B IL21R DOCK8 CXCR6 ARHGEF6 APOE TRPV2 SLFN5 CCR1 MILR1 CLEC7A IL10RA KLRD1 TRAT1 CALHM6 IL32 CD8A RNF128 MANSC1 AIM2 ENPP2 APOL1 ADGRE2 MS4A6A AIF1 ST3GAL5 BIRC3 FCMR CD247 GPR183 NR1H3 PIK3AP1 RASGRP1 CTSL CD68 EVI2A ITGAM JAML TNFAIP8 ATP8B4 LY96 STX11 ICOS CRTAM SLCO2B1 CCR5 CSF2RB ATP6V1B2 SLC31A2 TFEC LCP1 HMOX1 RCSD1 APOBEC3G SLC47A1 C1QA CCL18 IL15 FERMT3 NCKAP1L NCOR2 CLEC10A PLA2G2D EVL CTSD RNF166 GPR34 RUNX3 EOMES FGL2 TLR1 NKG7 GZMA ITGA4 IGSF6 GBP4 MS4A4A LSP1 LAG3 KYNU PPP1R18 MCUB CD274 CD37 GIMAP4 APOL3 ITGB2 IL2RB TNFSF13B HS3ST2 SRGN CHIT1 METRNL CHST11 LRP4 RAC2 ARHGDIB ADA2 TUFT1 FCER1G FAM171A1 FAM78A LILRA3 CCL2 OPTN IFI16 CXCL9 TRIM2 C1QC FCGR2C SLA IFNG RGS18 FCGR2B RIPOR2 CD3E RASSF5 HSD11B1 CXCL13 MMP12 FPR3 CYTIP IDO1 NLRC3 NAIP CD52 PREX1

Column: 12864_2017_3761_MOESM2_ESM.xls-brown-Symbol
Genes (810): ANGPT2 LRCH2 MAP1B PTGDS PLPPR4 CYP1B1 CTSF TRIB2 ZNF823 PRRX1 MCTP1 ICAM2 LBH TNFRSF12A TRIM15 SYNC LAMB1 DPYSL2 EGR2 TSHZ3 TNFSF4 ANGPTL2 ENTPD1 KRT17 SPOCK1 HLX GREM1 RBMS1 ADAMTS12 CNN3 CLEC5A GAS2L3 MAGEH1 OLFML2B CLEC11A OSMR SMIM3 HOPX MYADM PPP1R3C CSGALNACT1 LGALS1 VGLL3 GPR137B TM4SF18 PLOD2 ACSS3 LDOC1 HSPA2 FYN CYBRD1 CD302 FN1 PXMP2 STX3 COL1A1 SPARC PLA2G4C WWTR1 PLEKHG6 NKX3-2 EMCN CCDC80 LUM MEF2C GUCY1B1 SCUBE2 EMILIN1 ITGAV CAPG EPS8L3 ELMO1 STC1 SGCB EPHB2 COX7A1 MARCO CORO2A P3H4 PAQR8 C1orf216 FKBP7 CCL7 PCED1B ARMCX1 CAV2 IGDCC4 SOAT1 CRISPLD1 NOX4 GUCY1A1 LHFPL6 GAS7 NSUN7 ITPRIP XK HOXC10 SOX7 SH3BGRL PLEKHA6 CD320 COL8A1 WNT5A KCNE4 ADAMTS1 LNX1 MGP PLTP S100A3 LOX HSPB2 NID2 DOK5 FBN1 MAN1C1 NRSN2 CD93 PCDH18 MEIS1 SSPN KANK4 PLSCR4 PLXDC2 IGFBP4 GLIS3 PCOLCE COL15A1 TSPAN11 LXN GLT8D2 ROR1 FAM229B BCAT1 CDR2L PXDN COL11A1 ATL1 SPARCL1 ADRB2 TMEM45A C5orf46 GULP1 FMO1 CD200 DAB2 IGFL2 FST CCL20 P2RY14 ZNF281 SDC3 HTRA4 C1R ZNF304 OLR1 ZFPM2 HS3ST3A1 SLN APLNR CMTM3 HACD4 P3H1 ZEB1 DPYSL3 TCEAL3 GJB2 PDGFRB NAP1L5 STX19 HDGFL3 IGFBP6 P3H3 CNIH3 SLC43A3 TMEM45B TSPAN4 MMP14 GXYLT2 FAM222A SELENBP1 SHE BICC1 THBS3 COL3A1 MOXD1 CDKN1C ITGA11 HOOK1 SHISA2 SERPINE1 SFRP4 PLPP2 GLB1L2 MAFF CTSG CARD6 SLFN11 CHST7 ECM1 ITGA1 ID1 BSPRY SORCS2 ANTXR2 PTX3 BGN NPR3 SELE FOSB BPGM HOXB2 NTM RAMP1 ENPEP ZBTB16 FOXF2 FAM124B VASN SULF2 PECAM1 EDNRA PTGS1 CLRN3 CDO1 SFRP2 PRNP TSPYL4 TUBG2 GPR68 TLR4 MYH10 MFAP2 EGFL6 PLK2 ITGBL1 SLC35G2 S1PR3 IGFBP5 VEGFB CHN1 B3GALNT1 CSGALNACT2 FHDC1 LRATD1 SH3RF3 PCSK5 ZNF532 PRR15L COL5A1 EXTL2 ZNF469 CDC42EP3 MN1 TST PLAU MAP3K8 SPON2 ANXA5 CILP2 DBN1 FBLN2 ZEB2 MYRIP CST4 CCDC102B CTSO DACT1 TGFBR1 CDKN2B GRP NXN TBC1D9 CLIC4 C1S MMRN1 AOPEP DNAJB4 CEP170 WASF1 KLHL5 GFPT2 INHBA EDNRB NIBAN1 ISM1 ABLIM3 FSTL1 ENO2 MITF ST6GALNAC5 POSTN CMTM8 LDB2 FAR2 FERMT2 LIX1L HCFC2 DEMA1 PANK1 RAMP2 PAPLN MYB TMEM158 NID1 ZNF521 LOXL1 HOOK3 OLFML2A PLVAP CHPF CLIP4 TMT1B RAB31 CORIN LAMB2 FAM114A1 ANOS1 TAFA5 SYNDIG1 CAV1 HEG1 PMP22 CD109 PGCKA1 GADD45B EFEMP1 VIM ANGPTL4 ROBO1 CTHRC1 COL4A2 ESRP1 TDO2 ZCCHC24 MAP7 KLHL21 CLEC1A EGR1 NR3C1 PPP1R1B KCTD12 CAVIN1 KDR RTL8C PRICKLE2 MATN3 COL6A2 USH1C TLR5 BHLHE40 GLIPR1 CHST15 BEX4 MACIR PNMA1 PLPP3 TPST1 TSPYL5 CCN4 GPX2 STEAP4 TIMP1 CTSK CHI3L1 KLF7 HSPG2 NFIL3 SOWAHC LRP12 CALD1 FAP DUSP10 SCG2 ALDH1A3 PDGFD COL1A2 PIM1 POGLUT2 FRMD6 SLC22A5 CPXM1 GRHL2 UBTD1 FRY CDH5 CCL11 CCN2 CYS1 CSRP2 RBP7 PDGFRL ZYX SUGCT ADIPOQ IGFBP7 CCN5 TSPAN2 CDX1 CHSY1 NNMT RAI14 LAMP5 MEIS2 CEBPD SLC2A3 FBXL7 ZNRF2 PCDH7 EXPH5 TCF4 TCF21 C1QTNF3 AMIGO2 ATP10D ARMCX2 FAM13B NTAN1 TTC7B IBSP LAMC2 EML1 ACSM3 FBLN1 LRRC31 PRKAR2B MCC AOX1 GLMP ASPN JCAD ADH1B THBS1 APOD ADGRA2 PPP1R16A COMP GSDME PRXL2C RARRES2 SELENOM PRR16 GLIS2 FLRT2 SYT11 OMD UBE2QL1 COL8A2 RTN1 VAT1 SGK1 CLIC6 SGIP1 COL4A1 RTN2 SHANK3 PI15 ZMAT3 DKK2 FGF2 LMO2 RNF157 MEOX1 ARL4C ITGA6 CLEC3B VCAM1 QKI AHNAK2 GJA1 HES6 ANKRD6 TWSG1 SRPX PCDH17 GPX3 COL7A1 AP1S2 EFHD1 IKBIP RSPO3 KIF16B DIO2 DCN LRRC15 TRPC1 PKN1 COLEC12 TMEM119 BAG3 PALLD FILIP1L RDX NAP1L3 LTBP2 ID4 TAFA1 LAMA2 EFEMP2 MFAP5 RGL1 LTBP1 FKBP14 STXBP6 CD99 ZDHHC23 SACK1F EPYC MLLT11 GNAI1 GMDS CD36 GPX7 CRABP2 TMSB15A CH25H TUBB6 DUSP1 CPED1 DENND5A HHEX CYYR1 PKD2 CNRIP1 FMOD CCL21 SULF1 COL10A1 VEGFC LIMCH1 DCHS1 PDZRN3 OLFML1 PLPP1 TMEM255A RHPN2 COL18A1 GNS CYTL1 GEM GPX8 GNAI2 RAB34 CFHR2 CYP2J2 C3 PDE10A FOXF1 BCL6 EOGT STON1 ERRFI1 IL1R1 CST1 EMP1 KRTCAP3 SEMA3G IGFBP3 SLIT2 CDH13 ADAMTS2 FADS3 ZNF57 WNK4 MMP13 BNIP2 GASK1B TIMP2 SLC2A6 JAZF1 CXCL12 ELN BEX3 S100A4 TFPI FUT2 POFUT4 CALHM2 FSCN1 PJA2 DYSF AEBP1 CCPG1 EDIL3 AGPAT4 KLF5 FXYD1 HSPA1A FBLN5 MXRA7 ADGRL4 MICU3 GGT5 PNMA8A MYOF RABAC1 AKAP12 SLC24A3 ADGRD1 HSD11B2 HOMER3 PANX1 TRPS1 SYNE3 CALB2 PDGFC TPBG CD248 CCDC3 COL5A2 FSTL3 PLA1A CST2 MAP2K6 PODXL SLC27A2 COL14A1 MMP11 CHPT1 SLC16A2 PLS3 CRIP2 ADAM12 NDN MAP7D1 AMPH FAM162B PKIG NINJ2 ECM2 IL6 SORD MSN HOXD8 GAS1 TCEAL4 SGCE C11orf96 CAVIN3 CSRNP1 FMO3 EHF HES4 DEGS1 LCN2 SERPINH1 ANXA6 TMPRSS2 MXRA5 ELF3 RGS2 SMARCA1 GRTP1 SLC20A1 OCLN INAFM1 RGS5 BRI3BP CLDN5 CHSY3 WNT2 PLPP4 SPON1 HTRA1 PLAT EID1 FNDC1 SDC2 COL6A3 GPD1L SLC5A1 SMAGP SPP1 FAT4 ADAMTS5 DCBLD2 ZNF618 NEXN TSPAN12 TENM4 RBM24 CASP6 DUOXA2 OSBPL1A AQP1 EBF1 CPQ TGFB1I1 GNB4 BASP1 CALCRL EMP3 F13A1 STOM THBD NAT14 COL12A1 GPC6 PLS1 RRAGD CLMP CLDN3 DEPP1 ZNF331 CACNA2D1 PCDHB7 ADGRF5 TMC5 PPIC PAM SERPING1 FABP4 BNC2 LYVE1 UBE2E2 PTGIS CBX6 HMCN1 TCEAL7 FZD2 GPR35 SLFN12 NFKBIA HSPA6 PDLIM3 RGS4 FBXO32 CDH11 CASP5 IRS1 CFH COL5A3 TNFAIP3 PDPN NKX2-3 HPGDS AKR1B1 RAB23 THBS2 EGR3 TFPI2 TNFAIP6 TRIM6 LPAR1 FKBP10 GYPC TMEM141 CLDN11 PHLDA3 TNC FIBIN ITGA5 SPSB1 STMN2 L3MBTL3 RRAS ACSS2 COL16A1 ZNF423 SH3BP5 ATP8B2 F8 SLC27A3 A1CF TMEM47 RCN3 CTAGE9 SERPINF1 ANKEF1 AXL SNAI2 GNG11 TIMP3 DDR2 FZD1 ISLR DUSP5 HEY1 PFKFB3 ANXA1 OLFML3 TUBA1A CLCN2 SRGAP2C ANKS4B THY1 PRICKLE1 ZSCAN16 RGS16 MPDZ KCNJ8 CRISPLD2 VCAN ESAM TWIST1 LRRC32 EPN3 NUAK1 INMT PRKD1 HSPB1 LARP6 ALPK2 GPRASP2 DIRAS3 COL21A1 CCN1 RFLNB BAG2 FNBP1 SPHK1

Column: 12864_2017_3761_MOESM2_ESM.xls-green-Symbol
Genes (165): LMNB2 TIPIN CCNB1 NCAPG ERCC6L UNG RTN4IP1 CDCA3 TMEM231 SKA1 DTL KIF20A KIF2C SAPCD2 AUNIP MCM7 CENPH TPX2 TMEM185B CDC25A GPT2 FANCI CDCA5 SHMT2 PTTG1 PAK6 CDCA2 PRC1 ORC1 RPP40 CDCA8 SKA3 NPM3 ACAT2 MARS2 NUP210 MCM2 HMGA1 HAUS7 PCSK9 EXO1 CDC20 LIG1 GINS1 NME1 TACC3 NEK2 UHRF1 SACK1D KNSTRN TMEM97 TOMM22 RMI2 CHEK1 THOP1 MRPS28 AURKA MYBL2 SPAG5 PCLAF NCAPH MELK TYMS DDT NUSAP1 ACD PRPS1 BIRC5 NCAPD2 UBE2T KIF18B CCDC86 HJURP RACGAP1 MKI67 PPIF FOXM1 RFWD3 NUDT1 DHCR7 PRIM1 BUB1B RFC5 UBE2S CENPW ZBTB20 E2F7 ZWINT ZNF593 EIF4EBP1 CENPA PLK1 MTFMT SLC68A1 PSMG1 MRTO4 SFXN2 MCM5 TLCD3A MRPS2 SKP2 CDC45 RFC4 C1QBP CDC6 NAF1 SLC7A5 IDH2 HMGB3 DYNC2I2 SLC25A33 SAC3D1 LRP8 OIP5 POLR1G RNASEH2A PHF5A UQCC3 THOC6 APOO ODC1 SLC25A15 TUBG1 DFFB MCM4 PSAT1 CTPS1 CYC1 ARG2 EXOSC4 E2F8 TEAD4 KIF4A POP1 NABP2 PUSL1 GINS3 SPC25 CEP72 TRIP13 TCF19 TXNIP TK1 PFAS SNRNP40 IPO4 PSRC1 DHRS13 GCHFR CCNA2 CKS2 CDT1 MCM10 CHTF18 PAFAH1B3 PIMREG MIS18A TIMM10 MRPS23 FEN1 LMNB1 CENPM ALYREF RRM2 ASF1B

Column: 12864_2017_3761_MOESM2_ESM.xls-greenyellow-Symbol
Genes (43): FPR2 GPR84 OSM IL24 APOBEC3A IL1RN PROK2 TLR2 PTGS2 MCEMP1 C5AR1 CXCL8 CCL4 LCP2 FPR1 FFAR2 BCL2A1 S100A9 VNN2 FGR IL11 TREM1 ALOX5AP S100A8 G0S2 S100A12 CXCR2 FCGR3B SOD2 HCAR3 CSF3R CXCL5 CMTM2 PLAUR NCF2 IL1B SERPINB2 PLEK MMP3 PDE4B CXCL6 AQP9 MMP1

Column: 12864_2017_3761_MOESM2_ESM.xls-magenta-Symbol
Genes (47): PRPF6 MRGBP SPATA2 CABLES2 NEU1 PHACTR3 FITM2 PSMA7 CPNE1 TTI1 TM9SF4 OSER1 PLAGL2 DNMT3B SLC5A6 TSPAN6 MOCS3 CSE1L POFUT1 EIF6 ARID3A TOMM34 ROMO1 CHMP4B DDX27 GNG4 TCFL5 NFS1 GPR143 PPP1R3D FAM217B NELFCD UBE2C DNTTIP1 PFDN4 QPRT DSN1 ACOT8 AHCY TTPAL SCAND1 ASCL2 TGIF2 DPM1 LY6G6D TP53RK PIGU

Column: 12864_2017_3761_MOESM2_ESM.xls-pink-Symbol
Genes (49): PARP9 MX2 CXCL11 PSMB9 IRF1 HLA-F IFI44 IFIT3 IRF7 PSMB10 IFI27 WARS1 SAMD9 BATF2 HERC5 SP110 BTN3A3 EPSTI1 RTP4 OASL UBE2L6 OAS2 ISG15 GBP1 XAF1 RSAD2 IFIT5 OAS3 CMPK2 TAP1 IFIT1 SAMD9L PLAAT4 APOL6 DDX60 RIGI IFI44L IFIT2 MX1 NLRC5 PARP12 USP18 STAT1 BST2 PSMB8 IFI35 CXCL10 IFI6 LAP3

Column: 12864_2017_3761_MOESM2_ESM.xls-red-Symbol
Genes (101): RCAN2 CNN1 MORN5 ASB2 PLEKHO1 CFL2 CCDC9B BEX1 GPM6A ECRG4 GPM6B MYH11 PLP1 ACTC1 CLU WFDC1 HSPB8 DES CHRDL1 RERG SETBP1 PRIMA1 FLNC FLNA NBEA MFAP4 KCNMB1 THBS4 FXYD6 HSPB6 POPDC2 CMA1 CBX7 GPRASP1 DNAAF9 FHL1 LMOD1 SORBS1 CRYAB MYOCD AGTR1 ATP2B4 PGM5 ITIH5 MYL9 HAND1 MYOT JAM2 RASL12 BCHE TMEM100 TCEAL2 MRGPRF TMEM200B CHRDL2 ACTG2 SYNM PLN TNS1 CASQ2 MSRB3 HTR2B CSRP1 SH3BGR DPT CAVIN2 ATP1A2 LIMS2 C7 RNF150 HSD17B6 PEG3 PPP1R14A C14orf132 PRELP IRAG1 ACKR1 EPHA7 MYLK PENK TAGLN TACR2 PDE2A IGF1 VIP PDZRN4 ANGPTL1 TMEM35A KCNMA1 AOC3 MAMDC2 SYNPO2 OGN RBPMS2 CAP2 SCN7A LRRN4CL MAB21L2 SCRG1 CILP GREM2

Column: 12864_2017_3761_MOESM2_ESM.xls-tan-Symbol
Genes (34): E2F5 UBE2V2 RRM2B TMEM68 ATP6V1C1 LACTB2 CHCHD7 RBIS DPY19L4 UTP23 TATDN1 PRMT3 PLEKHF2 UBR5 WASHC5 ZNF623 ZHX1 FZD6 TRAM1 ANKRD46 SLC25A32 NTAQ1 RB1CC1 ARFGEF1 SNX16 ZFAND1 NUDCD1 WWP1 YTHDF3 PDP1 OTUD6B MTERF3 EMC2 MRPL13

Column: 12864_2017_3761_MOESM2_ESM.xls-yellow-Symbol
Genes (165): SLIRP DEPDC1 TFRC PIGW INTS13 CENPQ PBK ACTR3B GUF1 RMI1 USP1 CKAP2L KNTC1 CBFB SPIN4 CDK1 PLK4 SMS ZWILCH CHRNA5 CEP55 SPDL1 SHCBP1 HMMR RLIG1 WDHD1 RBBP8 NUF2 PARPBP CTNNAL1 FIRRM C4orf46 SGO2 PDZD8 FAM216A CCDC77 YEATS4 POLE2 RAD51AP1 RAD51C GTF2H2 TIGD2 RFC3 FANCL EZH2 LYAR VRK1 FIGNL1 IRAK1BP1 ACYP1 HACD3 AGO2 STRIP2 CEP192 MASTL ORC6 SNRPD1 FAIM TMA16 DEPDC1B DNA2 ECT2 ATAD2 LSM5 ARHGAP11A FUT4 DUSP26 NFXL1 MSH2 PRMT6 NUP155 GMNN CHAC2 DCK BORA XPO4 DHFR EXOSC8 DBF4 ASPM TEX30 MAK16 SUPT16H GEN1 NEIL3 ZMYM1 HELLS NCAPG2 TTK SMC2 FBXO5 KIF18A CENPU CENPK ZNF367 HAUS1 KLHL7 NDC80 PAK3 MRPL1 STIL SSX2IP HAUS6 CMSS1 SEH1L ADK HAUS3 CETN3 MND1 KIF14 DHX9 NT5DC1 FAR1 KIF11 GNPNAT1 MZT1 ZNF165 MITD1 SMC4 CENPF SFR1 CENPE NDC1 TPRKB LIPG DLGAP5 HAT1 MED21 KIF15 AGPAT5 FABP5 ABCB10 TOP2A STK26 PRTFDC1 WDR43 CEP76 NADK2 POLQ TRMT11 SPA17 ITGB3BP CCNE2 C17orf75 RPAP3 MTHFD2 DONSON ARL5B KBTBD8 PPM1D CDC7 CDKN3 ANP32E TRIM59 BRCA2 ANLN BRIP1 MAD2L1 ZUP1 AIRIM SKA2 INTS2 TAF1A NUDT15 DDIAS

Column: 12864_2017_3761_MOESM2_ESM.xls-purple-Symbol
Genes (48): GUCA2B ST6GALNAC6 BEST2 CEACAM7 TSPAN1 CHGA ITLN1 AKR1B10 CA4 CCL28 UGT2B17 SLC51B CLCA1 ADH1C SCNN1B SLC4A4 TRPM6 ZG16 SLC60A1 MUC2 BTNL3 HHLA2 CLDN23 CA2 BTNL8 CLDN8 GCG PYY SI CA1 PLA2G10 SCARA5 CD177 ADTRP INSL5 AKAP19 CLCA4 AQP8 ITM2C EDN3 VSIG2 DHRS9 FCGBP MS4A12 GUCA2A SCGB2A1 SPINK5 B3GNT7

Column: 12864_2017_Article_3761.nxml--Hub_gene
Caption: 1. In the single-gene survival analysis against RFS, 110 genes (Additional file 1: Table S**2**)  Relationships between hub genes with RFS in the discovery and validation datasetsHRCDCA5NCAPHFEN1MCM2MCM10CENPAZWINT
Genes (8): MCM10 CENPA CDCA5 NCAPH HR FEN1 MCM2 ZWINT
